Paper: PMC8565063
Source: Rummagene, which extracts columns of genes from supplementary tables. Genes are given as human symbols even where the study used another organism, and not in the table's order.

Column: 12862_2021_1926_MOESM4_ESM.docx-0-Gene; 12862_2021_Article_1926.nxml--Gene
Caption: to 16,897 bp in R. m. spp. (sensu Tu et al. [61]) (Additional file **4**)  Additional file 4: Table S4. Polymorphic sites of 13 PCGs, 2 rRNA genes and the combined 22 tRNA genes for species in this study, and the mutation number of each single PCGs in specieslow is shown
Genes (12): MT-ATP6, MT-ATP8, MT-CO1, MT-CO2, MT-CO3, MT-ND1, MT-ND2, MT-ND3, MT-ND4, MT-ND4L, MT-ND5, MT-ND6
